Paper: PMC6885317
Source: Rummagene, which extracts columns of genes from supplementary tables. Genes are given as human symbols even where the study used another organism, and not in the table's order.

Column: 40662_2019_164_MOESM1_ESM.docx-0-Abbreviations
Caption: A total of **1**  Additional file 1: Table S1. Full names of genes studied in the present study. The table shows the full names of genes studied in the present study
Genes (22): ARMS2, C3, COL10A1, C2, CETP, TIMP3, CFH, SLC16A8, TGFBR1, CFB, DDR1, TNFRSF10A, ADAMTS9, CFI, IER3, FILIP1L, LIPC, VEGFA, APOE, HTRA1, COL8A1, RAD51B
